Gene lists read by software from the paper's tables and supplementary files (Rummagene). Names were converted to human gene symbols, whatever the organism studied; row order is not kept.

Genes (1971): UBE2D3, B4GALT2, PFKL, ADRA1B, NCBP1, ALG11, PDCD1LG2, CARD6, S1PR1, MBTPS2, RPP40, MAP2K2, TRAF6, BCL10, NLRX1, RGS2, SH3KBP1, MRPL28, RAB11FIP4, GGA1, PSMD1, RPS18, PIKFYVE, SCP2, CACYBP, DDX46, ZMAT2, FGFR2, ELOB, HSPH1, MRPS6, IL24, LTBP1, CD68, TLR2, NEDD4, CARD11, KLHL9, STXBP1, LLGL1, UGGT2, LARS1, CNOT6L, STAT3, B4GALT6, FZD4, LCK, EPN1, PPARD, VCAN, MED12, RPS4Y1, ARHGEF1, COL3A1, MAOB, RPS23, TNFRSF21, IL6R, UBE2G1, NKD1, POLR2B, GALNS, SNAP29, NOD1, OSMR, TSG101, PPP1R1B, IRAK1, SELL, AP1B1, IFNAR2, SEMA4C, CASP1, ACSS2, CERK, B4GALT5, GALNT2, WWP1, UBXN6, RPLP0, WARS2, RPL37, CLDN9, SELPLG, DET1, GALNT4, SEMA6B, SEMA6C, PIGL, CHMP4B, LDHC, C5, RAB7A, MYC, TNFRSF10A, CLN5, CCR7, TJAP1, SORT1, VDAC1, EDEM1, GUCY1A1, GNPTAB, SCNN1B, PLK1, CLCA2, NRCAM, NEU3, HSPA4L, CDC25A, DNAJC3, UBE2D2, EFTUD2, EIF4E, ST3GAL5, SOCS5, MRPS11, CAMK2D, SPHK1, CD276, DNASE2, PLAT, TNXB, ST3GAL3, DDOST, GLB1, MGAT4A, SPRY4, CBLC, ATG12, HMMR, ATP1A1, RPL14, CXXC4, AQP1, PDE2A, BCL3, ITGB2, EIF2B3, SART1, NTN1, EIF4G3, POGLUT1, EXOSC4, NTN4, RCAN2, JAM2, MRPS9, EIF2AK2, CCL27, GTF2IRD1, PSMB4, CDC23, COL6A3, MTFMT, ICAM3, SPIRE1, PFKP, B3GALNT1, FZD8, CDC27, UBA2, APOC3, SAR1B, COL1A1, CDH4, PATJ, GUSB, B3GLCT, FOLR1, AXIN2, LEPR, MRPL24, A4GALT, HARS2, NCOA2, RHOD, CSF1R, MED16, EIF4B, CD8A, RPS15A, GBA1, SOCS2, EXOSC9, PLCB1, FZD5, SERPING1, OTUD5, EPB41L3, LAMA3, FBXW11, CHRM4, BEX3, TNF, FMR1, CD44, VCL, POLR1E, SH2B3, PFN4, RPS14, VARS2, ITGA11, IRS1, SRSF9, RPS6, GNAQ, MRPL12, EXOSC2, LPAR2, CD38, GALNT12, PDGFRB, UNC5B, SFRP1, XRN2, CDKN1B, ADORA2B, ANGPTL4, MAP3K20, FZD1, UBE2K, CCL2, ORAI2, OS9, SEMA3D, EFNB1, SMNDC1, TBL1X, DPAGT1, CTBP2, POFUT2, ADORA1, XPO1, TNFSF10, GEMIN4, MCOLN1, DVL3, PSMD13, SYMPK, ALG3, EPN3, STAT6, LIMK1, MRPL13, MYH10, WBP11, AFDN, GALNT5, UBE2O, PLCB2, ACSL1, CD47, NARS2, TNFRSF14, BTG2, MAN2A1, ARSG, SIPA1, UBE2I, TNNC2, GUCY1A2, SCNN1G, MAGI2, DLG4, RPL8, WNT6, MRPS15, MARS2, HYOU1, AP3D1, PHAX, TRIP6, CANX, CHMP3, BCAP31, MAD2L2, GNG12, IRF7, POP1, CNOT9, MRPL36, PHKB, NECTIN4, IL1R2, ENTPD4, GNA15, ITGA5, XPOT, CPT1A, PSEN2, PIP4K2C, DDB1, SLC27A1, PTGS2, CPT2, CARS2, ABLIM2, NUP54, MRPL27, PRKCD, FARS2, MRPL11, AP1S3, PABPC5, F11R, TANK, SSR4, GNG4, DAB2, EIF4G2, PPIL1, SEC31A, PLAUR, ARPC2, ISG15, ACE2, TCF7L2, EFNA1, FUT3, HSP90AB1, SH3GLB1, MRPS21, PARS2, CACNA1S, HLA-A, RPS27L, AGAP2, S1PR3, STX6, EPRS1, XRN1, IGF2, IL11, LSM4, NCAM1, UBQLN2, IKBKG, FOXO1, ILK, PDGFC, OR52N2, SLC8A1, PABPC4, TLR5, YARS2, MAP3K5, MARCKS, BAD, PDE1C, CD36, TCF7, PIP5K1C, COL27A1, AP2S1, NEDD4L, MAP2K4, SELENOS, LMAN2, SPRY2, RASSF5, NCKAP1, NAGA, SOCS6, NUP155, SPN, VDR, DYNC1LI1, HLA-DRA, CLNS1A, RPL35A, RPS11, EIF1, CAMK2B, PLPP2, SRF, KAT2A, BRK1, SHC1, CST3, PYCARD, MAP2K6, NUP93, CFD, NEO1, COL5A3, SHANK3, MYH3, USE1, PAK2, PLTP, FUT2, VPS28, PDGFD, ERBIN, NTRK2, ADRA2C, UNC13A, CXCL12, PRPF4, MRPL32, ITGB6, CDC42, IL15, RAB11FIP2, PARD3, RYR1, RAC2, CLTA, PRICKLE2, DPM3, C3, CTNNBL1, VCAM1, EIF3H, IL2RG, HDAC1, ATP1B1, ALDOA, PDIA6, SLC6A11, HSPD1, MUC7, ARHGEF12, SDC3, CTSA, B3GALT4, CAV2, PIGG, PRDM4, IL7, SSX2IP, PABPC1, ALDH9A1, AMPH, GRIN3A, IL20RB, SSR2, RPP21, BCL2L1, CUL4B, PDGFRA, COL6A2, DNAJB11, P2RX4, VANGL2, LAMA2, VCP, CHMP4C, PPP1R12C, CPEB1, KARS1, CD63, SRSF2, UBA6, IL1B, AP2B1, JUN, RPN2, NAGPA, ACAP3, PSMA7, SF3A2, FOXO3, ID4, PLXNB3, CXCL10, NGF, ITGA6, LEF1, IL15RA, ETS1, VAPA, PFKFB3, PLA2G6, PDK1, GNAI3, MRPL18, FGD3, SPP1, ADCY6, PIAS2, PAK6, ARHGEF4, OLR1, MAPK3, MYL6, ANK1, IL12RB2, FH, TRAF2, VPS4B, GCNT2, FLT3LG, FXR2, MED14, EIF3G, ACADM, MRPL16, NCOR1, IL13RA1, WASF2, CA13, CXCL2, IRF3, SORBS1, UBE2J2, GEMIN8, AP4M1, IKBKB, P2RX7, RPS26, PTK2B, SLC4A2, ST3GAL6, STX4, SEC31B, SLC24A1, UGGT1, HLA-DMA, SLC12A5, NECTIN3, RSL24D1, C2orf15, POLR1C, PSMB1, ALOX5, RPS6KA4, RAB11FIP5, SEMA4F, NFE2L2, LMO7, L1CAM, KCNJ12, CCL26, GNG10, EXOSC5, CPT1B, ERC1, SSR1, LSM1, UPF1, TGFB1, MRPL35, GXYLT1, UPF2, SMAP2, VAV2, ST3GAL4, KCNQ4, GNB2, INHBC, COL21A1, AQP3, DOLK, TAB1, EPB41L1, CGN, ALDH7A1, GNAI2, PXN, DDX23, MRPS18C, DHX58, SEC11C, RPS13, FARSA, DARS1, DLAT, SNAP23, SRSF4, KCNMA1, IL6, PSMB3, NOS1, STAT5B, CYP27A1, WNT7A, FN1, GAD1, MAPKAPK3, HKDC1, ATP2B1, RPL9, PRPF19, DLG1, TWIST2, SEH1L, PLAA, PAN2, C3AR1, KL, SF3B6, TPR, GRIN2D, PRKCA, PIGZ, PPP1CB, SKP1, NAPA, P2RY2, NEGR1, OPRL1, MRAS, THBS1, BET1L, PIK3CA, RASGRP1, JAK1, EPN2, ATP2A2, ATP6V0D2, FRAT2, P2RY1, ZYX, EXOC3, ITGB4, CXCL3, ANAPC4, PIAS3, PSMF1, POLR1F, PLCD3, RAMP2, B4GALT1, DDX39B, MAPK7, GRK3, SPCS3, VPS25, MTREX, UBOX5, BIRC3, VDAC3, TRIP12, CERS6, LAMB2, PPP3CA, ALG12, C2, RPL7, PDE3B, FADS2, DRD2, PRKCQ, KCNB1, NPLOC4, PSMB8, RAB5A, ATP6V0A4, ARAP3, POLR3C, SRGAP2, SRGAP1, STAT1, CCND1, AQR, CARD8, DNAJC6, THY1, SLC17A5, CTNNB1, HGSNAT, ITGB1, SMURF2, ASIC1, PDCD4, PIP4K2A, LAMB3, RBM22, SEC62, RPN1, PTAFR, CYP4X1, DYNC2H1, SUMO3, PIN1, RPS6KA6, TNFRSF10B, B4GALNT1, RPL19, ACSL4, EHD2, RPL27, PTCH1, PTPN11, NOD2, SCD5, AKT3, PHKA2, TBKBP1, TJP2, CRB3, IQSEC2, NLRP1, HDAC3, PIGF, ATP6V0E2, RAB5B, CLTB, STX1B, B3GNT3, SMPD2, VPS36, SERPINE1, SLC1A1, MAP2K7, ATP6V0B, TH, COL2A1, EIF4EBP1, IRAK3, TUBB6, EEF1A2, YKT6, GRIN3B, ANAPC5, UBE2Q2, TUBB2B, CARS1, YWHAE, ARSA, DNM1, CCL20, LUM, THBD, FGD1, PDIA3, PRPF38A, EXOSC8, CST4, TNFSF9, ACOX2, SNRNP27, ASAP1, ROBO3, EEF1A1, C1GALT1, HSPB1, LDHB, MAP3K2, VEGFB, CD22, TAB3, ARAF, TBC1D4, GNAL, SMO, EDC3, LSM2, RPS24, RABEP1, ATP6V1E2, FMN2, HPSE, SMPD1, PIP4K2B, CTSC, HSPA5, ATM, PLCB4, SP1, GXYLT2, CLTC, CERS3, PROS1, NGEF, MAP2K1, ACACB, PPP2R5B, SPRED2, FZD7, RPP25L, MAD1L1, GABRP, POP5, INHBB, PSMD8, INPPL1, FPR1, DIS3, LAMC2, SH3GLB2, GAA, MDH2, PLCD1, PARVB, ARPC1B, TACC3, TRA2B, PRLR, SPRY1, SEMA7A, MMP7, EPHA3, PTPRM, MRPS18A, F2RL1, SUGT1, STIM2, RAB11FIP3, MRPL3, FGF13, RPL13A, EXOSC1, MAP3K7, WNT10B, FGF5, EPHB4, TRIM37, SNAI1, CFH, RPS6KB2, KLHL13, PROC, PORCN, MRPL34, IL1RAP, CSNK2A2, RPS2, NTF3, USP8, HNRNPU, ABLIM1, F12, PSMC4, RAC3, LAPTM5, PSAPL1, ADRB2, IRF1, INHBE, GPC1, CLDN15, RAB11FIP1, PLEKHO2, PRKCSH, POLR2F, RAC1, EIF3E, CNOT2, CUL7, CDH2, PSMC5, PAK3, ACVR1B, TJP3, NPC1, ANAPC2, RPS27A, JAK2, CCDC12, FGR, EGLN2, PRICKLE1, RPP25, IFIH1, IL2RB, SMAD6, PPARA, PDHA1, BCL2, UPF3B, TCERG1, YARS1, HTR1D, APP, CARD9, COL5A1, HAP1, EPS15, CXCL14, CASK, VTA1, GALNT6, MAPK1, RRAS, GCNT4, RPS15, MC1R, DCTN4, C1S, PML, DKK1, NLGN4Y, POMP, PARVA, NUDT16, COL4A4, SEMA3G, RFNG, CUL2, ARRB2, EIF2S2, MBTPS1, FGFR4, ACHE, GNA13, MGAT4B, MAP3K4, LTB, CASP10, PPP2CA, MRPS10, CLOCK, STING1, AKT2, PPIF, AP1G1, CCND3, SLC27A6, ARHGDIB, CA9, NRP1, SRGAP3, HAGHL, SHC3, PARD6A, MPDZ, SH3GL1, DNM2, MRPS7, TRADD, EIF3CL, PRPF3, POLR2E, KCNN4, TIMP3, LIFR, EPHA4, FUT9, TNFRSF1A, MRPS16, PFN1, PLPP3, ACSBG2, VEGFC, OGT, DDB2, TGFB2, CACNA1C, SRSF1, PARD6G, ST6GALNAC5, MRPL21, PSD4, AP1S2, MRPL15, TLR3, CTSF, PGAM5, LRP6, ATP6V1E1, RPL32, SLC27A5, GLG1, AP3M2, RAB22A, ERO1B, ST6GALNAC1, TLN2, PIGV, MAP2K3, PLXNB1, UBA7, RELB, PLCG1, LRRC4B, ITGAE, PCBP1, GUCY1B1, UBE2R2, MYL9, RIGI, SLC12A2, ADRB1, KEAP1, PTGER3, CASP7, LSM3, MPHOSPH6, SKP2, UBA52, CKAP4, DERL1, NLK, MYH9, SAR1A, PPP2R2C, GLO1, TXNDC5, NECTIN1, IGF1R, GRK6, KIDINS220, GLS, TICAM1, EIF4E2, EIF2B5, POLR3G, MSN, CD86, CNTN1, EPB41L2, PSMB7, GNA12, MED24, RHOA, MAP3K1, TAB2, FOSL1, CNOT7, OXTR, GIT1, SRP72, RPS6KA2, PDGFB, RPL10A, IL21R, POP4, RAB3A, RAE1, ST3GAL1, FGF2, UBE2A, AP4B1, DAAM2, SNAI2, BAG1, RXRB, TNFAIP3, TRAF1, CALCRL, COL6A1, CSNK1D, SRSF7, PAN3, IL18, GLUD2, MGAT3, LDLRAP1, HARS1, CCND2, STT3B, FZD6, HLA-DQB1, RNF125, TUBA3C, EIF2B4, SIGLEC1, MYL7, PGK1, UBE2G2, SLC38A1, GHR, UFD1, PPT1, RPL18A, BRAF, CAMK4, STAT2, E2F4, GABRG1, ACTB, HLA-G, EDA, SLC27A2, CALB1, TIAM1, GANAB, NRXN2, TPP1, NCK2, MRPL4, POLR2A, RPL23, UBE2L6, BIRC2, STRAP, CFL1, SRP19, PLA2G4E, MID1, MAOA, FGF19, TFRC, SLC27A4, CERS4, GGA3, MRPS12, CCNB2, CA2, GPAA1, THBS2, BMPR2, PREB, ALDH1B1, CCL5, TGFBR2, PIP5K1A, NSF, ESR1, PTPN1, SLC36A1, MPZL1, GRIN2A, AZI2, AP1M2, RUVBL1, TLR4, ATP6V1B1, RPL5, SOCS1, FZR1, IQGAP1, RAP1B, DVL1, F2R, PIK3R3, THOC2, APC2, SEMA3E, CSNK1A1, GNA11, CPS1, RPL17, IL13RA2, CLTCL1, EDN1, ALYREF, RPS6KA3, HERC4, MASP1, DNAJA1, RNF5, SMAD2, RAPGEF1, CDC20, DPM2, PRPF31, CXCR1, ADRA1D, PARD6B, TARS3, WNT5B, EPHB2, TBXA2R, EPHA6, STX2, SHANK2, RPL22L1, GNB5, USP39, LHB, IRAK4, TUBB3, ARHGEF11, RASGRF1, GABRE, ID1, RBM8A, CDC16, BTG3, PABPC3, SCARB2, DDX3X, RPL13, MRPL10, CREB3L1, XAB2, PLXNA3, CREB3L2, TUBB4B, LAPTM4B, ITGA4, KIF5B, WNT16, PLCG2, GNS, PYM1, PDGFA, BDNF, NLGN2, CBLB, CXCL9, PARN, COL4A1, UBA1, NXT2, THOC6, SLC38A5, NCOA1, EXOSC10, RPS8, SEC24B, SEMA4G, LAMP3, NCAM2, PPIE, ARAP2, HYAL1, CD59, CSF3, MYLK, DCPS, RPL36, TNFSF11, ARPC5, BUB1, TNFSF15, PSMD3, ITGB7, IARS2, DNAJC10, CREB1, TNFRSF6B, CA5B, CDC25C, PTPRJ, CDC26, PPIL2, STX8, CTNNA1, PTGFR, ARRB1, NUP37, FGFR3, CERS2, CNOT8, BTG1, PSMB9, DHX16, LFNG, RYR2, HNRNPA3, ETV7, MAGI1, ATP6V0C, IQSEC1, HEXA, EXOSC7, PKMYT1, TNFRSF12A, RPL11, HSPA9, RAN, SEMA5A, PIWIL2, MAPK14, BUD31, MYLK4, NPBWR1, CTNS, TOB1, SEC24C, AKR1B10, FLNC, GPLD1, POLR3E, CFLAR, LSM7, TUBB, TJP1, CDC40, PPP3R1, ENO2, GABRA2, GPR156, LPAR1, ST3GAL2, LPAR4, AGA, INHBA, GM2A, VANGL1, PHKG2, PIGQ, RPL15, ATP6V0D1, KIT, JAG1, CLDN1, EHHADH, QRSL1, PDIA4, PLXNC1, P2RY6, FLNB, PPT2, SLIT2, PC, ROCK2, PLD2, NAA38, CBL, UBE2Z, RARS1, IL6ST, CXCL1, NPFFR2, DMBT1, NARS1, HLA-DOB, AP1S1, TRAK2, SRSF3, RAB3B, NFATC2, PAFAH1B3, FYN, MGRN1, EIF1AX, RPS6KB1, CNTNAP1, UBQLNL, RPSA2, TNFRSF19, SIN3A, PLCE1, WNT11, AXIN1, NUP153, ELAC2, MAPK13, HDAC2, ACTG2, PFKFB2, LPAR3, STIM1, WFS1, DYNC1I1, SGMS2, SIL1, EGFR, ARHGEF7, ANAPC11, DCTN2, RAD23A, ITGA7, CA12, RPL30, RFT1, HLA-DPB1, CTTN, SEMA4B, COL11A1, RAB31, MRPS5, KIF5C, SGSH, ITGA1, HRAS, HAGH, POLR3K, DNAJB12, IRAK2, POLR3D, GNAO1, NTSR1, CSF1, TEC, ALOX15B, NUP62, NPR2, PLA2G4C, FGFR1, MAPKAPK2, CLDN23, B4GALT4, PRKACB, ETV6, NLRP3, DOLPP1, MEFV, RPL27A, RDX, UBQLN1, ACSL5, PIK3CB, MGAT5B, RIPK1, HNRNPK, MAN1A2, ACVR1, MYH15, RXRA, HK2, ALCAM, IL12A, PIGB, MLKL, SMPD4, MRPL33, AARS1, PPP2R5D, PPP2R1A, LAMC1, VASP, AP2A1, PLA2G12A, ACAT2, VAMP3, HOXD10, SCD, MGAT5, NOTCH3, GALNT1, PREX1, RPL34, DIAPH2, WNT3, BMP8B, GABRG2, EIF3F, CTBP1, GCNT1, RPL35, PGAP1, ARHGAP35, ASAP3, ADCY9, RPL29, UBE4B, PLA2G4A, ROBO1, ADCY3, CHMP7, MEF2A, AKR1B1, SMAD5, PFN2, SF3B1, ERLEC1, DNAJB2, RPL3, TCIRG1, RPL37A, MRPL22, TUBA1C, PSAP, ANGPT4, ELK1, ALDH3A2, CD70, IARS1, MRPS2, FRS2, RET, GEMIN7, PRKCE, SLC1A3, STAT4, TNFRSF8, ALG5, EPHA1, GALNT14, ORAI3, RELA, GALNT13, EIF3I, SLIT3, TXNL4A, RPS12, SNAP25, THOC3, AP3B1, SPHK2, CYLD, PPARG, SEMA3A, EDAR, NR1H3, CYBA, EIF3C, TNFRSF10C, MAPK10, NPR1, GLA, INSR, LYN, COL5A2, TIMP1, RPS21, GNAS, ATP6AP1, DNAJC5, PITX2, STAM2, EPHB6, EDNRB, ARHGEF6, PLRG1, WNT7B, PPP2R3A, MYH14, EIF4A3, FST, B3GNT4, CNTF, VPS37B, PSMD7, LAPTM4A, LPAR6, NFKBIB, ARFGAP2, PLOD3, NUP43, WNT4, HLA-B, MAGED1, KCNQ5, TUBA1A, IFNGR2, JAK3, WASF1, MED13L, PTGS1, SNRPC, KDSR, IL4R, SEC61A1, CAPN2, BMP2, SPCS1, MEF2C, CASP8, MME, NUDT16L1, CDC34, PDCD6IP, SPRED3, CHRM3, TRPV6, NFKBIE, TRPM8, PPP2CB, CHRNB1, TNFRSF11A, LAMA1, RPS6KA1, ICAM1, LAMP1, CCNA2, EHD3, HRH1, GJA1, PRKACA, STX3, ITGA2, ABL1, GRM3, ATP1B3, ACP5, SCNN1A, CD274, CHERP, SEC61G, EIF3J, UBQLN4, AGRN, TFPI, NUP98, ABCA2, TUSC3, IDS, KAT2B, POLR2H, POP7, DNM1L, UBE3C, PLCB3, HMOX1, PIK3CD, P4HB, CADM3, SEMA3F, BMPR1B, CCNB1, CADM1, CPLX1, SNRPA, ACVR1C, TNFSF14, SF3B4, NECTIN2, TFAP4, CLCF1, ATP6V1F, E2F5, COL1A2, JAM3, SDC2, NTNG2, HSP90B1, CTSB, VDAC2, RBL1, NUP88, ATG5, RNF185, VEGFA, MAVS, MYD88, GABARAPL1, NUP160, MKNK2, ACAP2, PSMD11, CTSW, GADD45B, MAP3K8, STX10, ETS2, AAAS, CDH3, ABAT, GALNT7, IL22RA1, ABLIM3, PFKFB4, THBS3, CCNA1, HBEGF, PABPC4L, ME2, ADCY7, TOB2, SH2D2A, AP2A2, SKIC3, BAX, ASAP2, CTNNBIP1, POLR1H, STX11, SMURF1, CYP2J2, PLXNB2, ITGA2B, RPS10, MDH1, COL4A6, IFNGR1, PAFAH1B1, POLR1B, NKD2, MGAT1, GPC4, CRK, TCF7L1, UNC13B, PPP2R2A, IMMP2L, EHD1, IGF2R, TNFRSF10D, TNFRSF11B, TRPA1, MYO10, PLA2G4B, CACNA1B, CTSZ, SLC1A5, SNRPD1, STX18, PRPF8, B3GALT1, CD40, CASP3, DHX15, ITPR1, ACSS1, SDC4, LDHD, SF3B5, ROCK1, CNOT3, GCNT3, EIF4A2, SENP2, PRPF38B, XPO5, WNT9A, RRBP1, TYK2, ACTN4, NUP85, TXK, PLPP1, RPL4, ATP6V1H, SNU13, B3GNT5, PLAU, AP2M1, LARS2, DBI, FZD2, ACACA, SLC16A2, THRB, NCF1, DIAPH1, ZCCHC7, POLR2L, PRKX, DIS3L, C1GALT1C1, TNFRSF9, SLC16A10, HLA-C, KCNMB4, SEMA3C, U2AF2, GRHPR, BEST2, TBK1, EIF2AK3, MRPL9, UBE2M, LAMA4, NUP210, GLUD1, M6PR, PLA2G2A, STAT5A, AP1M1, TWIST1, TAS2R5, PVR, CHMP2A, FARSB, SDC1, TRPC1, IDUA, SLC25A4, GLUL, LAMP2, FAU, CHMP5, WNT3A, LPCAT1, EPHB3, RPS3, UBE3B, CTSS, ITGA10, IL1A, TSC2, STAM, GRK5, ARNT, POLR2D, IL1R1, PIWIL4, PATL1, RPS9, SPRED1, FBXW7, PTGER4, HTR2C, PTPRB, MAP2K5, NGFR, PPP1R15A, SEMA6A, TOLLIP, MAD2L1, TF, MAPK11, CLDN4, LIMK2, CD14, DVL2, DCN, IRF5, CSNK2A1, PIAS4, ATF4, KITLG, MARCKSL1, SMAD7, FGF11, ORAI1, RPL31, PAK4, NOTCH1, GAB2, MOGS, HLA-DPA1, TP73, TNC, AP3M1, OR52E2, TKFC, XBP1, F5, ACOX3, RASA1, CXCR2, CALR, C1R, RPL38, F3, CXCL11, RPL12, CCL22, MRPL14, CFI, POLR2G, NOG, ST6GAL1, ST6GALNAC4, PTK2, RPS25, CDH15, GNG11, SEMA5B, INPP5D, CUL4A, TSPO, ID2, THOC5, MRPL2, FES, IL23A, VPS37C, DARS2, IL7R, RPL22, EHD4, DOCK1, BAIAP2, GSN, THRA, DIAPH3, IL20RA, PPP1R12A, XIAP, PKM, F8, RHOBTB1, IKBKE, NR3C1, CISH, CLDN3, BAK1, TMSB4X, RHOBTB2, SAE1, SNRNP40, ITPR2, UBE2W, SUMF1, ERCC8, PSMB10, EIF2B1, PAK1, EGLN1, MAN1A1, LDLR, ATP2B4, STUB1, BAMBI, MMP2, GRIK2, ITGAV, IFNAR1, CEPT1, TUBA4A, PSMC3, ATP6V0A1, WNT5A, SMAD1, CRKL, RPP38, RPL28, DNAJB1, PHF5A, MAGI3, NFASC, VTCN1, ACAT1, GEMIN5, OCLN, ITGA3, IL17RA, RBMX, SLC2A1, PSMD2, JUNB, WASF3, ST6GALNAC6, BMAL1, SNRPE, MAG, HEXB, GABRA3, GEMIN6, CAV1, TRAM1, ITCH, SSH1, CTSO, BNIP1, FZD10, GABRQ, FBXO6, HERC3, CHRNB4, AP3S2, RAB11B, TRPV4, NPY1R, TP53, MRPL1, ACAP1, PPP2R5A, PSMB6, FZD9, NCF2, PPP3CB, SEC24D, ALOX12, ATF2, DUSP1, TUBA1B, NFKB2, CTSH, WNT2B, CREB5, GNB4, CXCL8, CA8, NRAS, CFB, GATB, CPT1C, ALG8, FUT4, CALML3, PDE5A, STT3A, MET, GTF2I, THOC1, FLNA, HSPA1A, RAP1A, ARPC3, ABI2, PLA2G15, RPL6, DNAJC1, SRP68, MRPL19, EOGT, ARPC1A, ME1, NXT1, SMPD3, SNRPD3, MMP1, EIF3D, EEA1, IL18R1, CSF2, KCNJ2, SOCS7, EPHA2
Column: 41598_2017_19010_MOESM15_ESM.xlsx-ZsG_vs_LN1-Unnamed_232
Caption: and interactions with the extracellular matrix (ECM) than ZsG cells (Supplementary Tables 7A and **7B**)  Supplementary table 7B

Genes (1796): LAPTM4B, PDGFD, LSS, NMNAT2, GALNS, SREBF1, PTAFR, NME7, SNAP25, TM7SF2, INPP5B, PHKA2, PIGL, CASP3, NPC1, PLA2G4B, CTSO, MAP3K5, LAMP1, ITGA7, PTGS2, PIK3CB, ATP5PB, SLC1A5, ILK, RALBP1, POLR2A, COX10, CYP27A1, STT3B, B3GNT5, ATP2B1, NAGS, PDSS1, ACOX3, ALDH1A3, MGAT4B, TBPL1, RAP1B, H6PD, KCNJ16, ALDH1B1, ALOX5, CCNE2, SHC3, LPCAT4, ITPA, PRKAR2B, ITGB6, PLCD1, STX3, PAFAH1B3, PLCB4, KYAT3, SHMT2, COASY, RAB11B, MECR, MPV17, CDC42, CHEK2, PRKCA, ITGA10, LDHC, HNMT, DHODH, CAMK2D, AP1M1, MRPL28, PIK3C2A, GNG12, PSPH, ATP6V0D2, ELOVL7, CHST15, NR4A1, B3GAT3, PPP1R3F, NTSR1, COX7C, COL17A1, LIPT1, LPCAT3, GPX8, RPL19, RAB10, DVL3, ABAT, ACO1, PRLR, USE1, NANP, SELENOI, MRPL14, COL6A1, CCNG1, DVL2, EGLN2, GNA12, CCNA2, GUCY1A1, ATM, MOGS, SPHK1, DPAGT1, SMPD2, PEX7, NCOA1, PRXL2B, FAH, RPL22, LPAR3, RAPGEF1, ITGA1, HEXB, NF1, HGSNAT, GTF2F2, PPP2R3A, ARSG, NCEH1, FUT3, DPM3, DLAT, QRSL1, MUC7, IDH3G, MRPL18, LFNG, NUDT5, AP3M1, PI4KA, CKMT1A, PSMB9, EXTL2, RPS24, ATP5MF, KDSR, PPA1, FUT4, SQLE, PIGT, ATP6AP1, TBC1D1, ETHE1, POLR2G, TBC1D4, PXMP4, MEF2C, IDH1, PIGV, FLNC, POMP, MRPS18C, PIGM, PPARD, DOLK, BCL2L1, MRPL11, HDAC1, FH, PLCG1, MDH2, TYRP1, PTGIS, AP3M2, MOCS2, TBXA2R, NSD3, GANAB, HS3ST3B1, CPS1, OGT, VDAC3, CTNNB1, PPP2R1A, IMPDH1, RPS10, MRAS, MRPS9, ALPP, CUL2, COL1A1, PLTP, PEX11G, CTSZ, FZD2, GANC, JAK1, MAPK14, TLR2, HDAC3, SYNJ1, STX6, THRA, RPS25, AKR1A1, SLC52A3, MRPL36, FGF13, CA9, PFAS, CDS1, GUSB, ACER3, PANK3, CAMKK2, NDUFA2, PAK2, ADK, MGLL, DDIT4, RPL4, GLUL, ENTPD4, LPIN1, PCYT2, MAPK3, IDUA, RPL11, CAMKK1, ALOX12, AMPD2, CSGALNACT1, TAF15, GRIN2A, POLE, PGAP1, VEGFB, PPA2, HMBS, GUCY1A2, FGF11, NDUFV2, ADCY6, PCCA, ETNK2, CCNE1, TAF4B, TG, RPN2, ENPP1, ENTPD2, MRPS16, FGF19, MAPT, PHLPP2, FTL, MGAT1, ADORA2B, XDH, THEM4, C2orf15, AK3, SLC8A1, GADD45B, RPL15, DCK, GGCT, APOA4, SNAP23, MAP3K20, NUDT2, SESN2, COL9A3, MRPL3, NDUFS2, POLR3G, MPI, FUT9, LPAR1, SLCO1B3, PIK3C2B, PMM2, HS3ST1, RPS15A, LPGAT1, RPL3, PAK1, CYP39A1, PEMT, AKR1B10, SUV39H2, SLC25A17, IL1A, ERCC2, MLYCD, AP1G1, STT3A, ITPR1, CD63, PHYH, FAHD1, ADA, DBI, RPL35A, GALM, DNMT3A, WNT5A, MYC, KCNJ15, CTSC, UST, PDE4A, PEX11B, CYP7B1, KCNK5, MGAT3, DUSP3, PFKFB3, CTPS2, CMBL, GBE1, CSF2, GLCE, JAK2, TECR, HIBCH, MAN2A1, ALDOC, HACD1, MMP1, TH, PIK3R3, TYMP, MRPS12, UQCRB, SOD1, PNMT, WNT16, NDUFB10, MAP2K4, IGF2R, PLPP2, ITGA5, RPL34, MMACHC, PRDX6, CLTCL1, MGAT5, PIP5K1A, AACS, CA12, GGT1, COQ5, COQ7, MC1R, TPK1, TAF8, YWHAE, TNFRSF10B, RPS4Y1, SRM, MAT2B, GLO1, CHEK1, RAC3, SP1, GMDS, B4GALT1, COX7B2, CACNA1S, MTHFD1L, COX4I1, NDUFA8, GTF2I, PSMB1, LYPLA1, PKM, VASP, AP3B1, ELOVL5, TGFB2, CACNA2D4, CHRM3, CHPF2, GGA3, ALG8, MED16, ENTPD1, AMD1, RGS2, ST6GALNAC4, MYLK, GART, RGL2, SLC5A6, PSMB7, VEGFA, NDUFA13, ISYNA1, MAP2K3, ACACB, RYR2, RAPGEF2, PDK1, EIF4B, CANX, UQCR10, LAMC2, MYL9, HYAL1, KCNJ2, NNMT, GNS, ADCY3, COL18A1, SCP2, MMP2, ST3GAL6, PGD, GAB2, SETD1B, FKBP5, RPL27A, MRPS15, NAGPA, ACAT1, HSD17B2, DTYMK, RAC1, CHKA, AK5, GCNT4, MED14, RASA3, CCND2, OCRL, MAP3K8, GSTA4, KYAT1, QPRT, WNT10B, DAXX, COL4A4, UQCR11, AGPAT4, NT5C2, RELB, STAT5A, PRKAR1A, KCNE2, PERP, CYP2J2, RPE, ADI1, POLR3K, ST6GALNAC5, PDE5A, PEX3, SIN3A, RASAL2, FOLH1, TUSC3, MRPL24, INPP1, TCN2, UQCRQ, RICTOR, LAMA2, GAD1, POLA1, ROCK1, TP73, LTA4H, UQCRC2, CREB3L2, RASGRF2, HS6ST1, NDUFB2, GNPAT, CHST2, ACP5, RCE1, ADSL, HMGCR, LPAR4, EXT2, ITGAV, NSDHL, CPT1B, DGAT1, MAP2K5, CHST12, PGM3, IDH2, PTGER3, RPL13A, FGFR1, CASP8, KITLG, RPL32, GSTM4, PGM2, SMPD4, PSAPL1, RPL38, CACNG7, NDUFS4, COX6C, CDC37, PRKX, NDUFA12, RPS11, APAF1, IKBKG, FDFT1, BTC, MRPS18A, PLOD3, CD82, VAMP3, ACADSB, APRT, FGF5, DUSP1, GNG4, PPP2R5D, CDK6, PRKCE, PPP2CB, NUDT7, PTGES2, PPARA, RPS27A, CST4, PPP2R5B, RPL29, ASNS, LYN, MRPL1, LAPTM5, INPP5J, ATP2A2, B3GLCT, CSF3, DPYD, TF, ACP6, CSF1R, PLA2G15, M6PR, GAA, POLR1E, STAT3, GNAI2, POLR2L, IL7, KCNN3, TAF7, STRADA, CCNB1, FUCA2, RPS15, MYLK4, PPP3R1, ALDH3B2, PSAT1, IL2RG, CKM, GSTM3, HRAS, STX18, HKDC1, THBS1, MSMO1, MAOB, ORAI3, CREB5, IL4I1, TCF7L2, CYC1, GALNT2, IFNGR2, CTSF, COL15A1, NDUFS3, SUCLG1, COL2A1, POLR1C, LCAT, COXFA4, AP4M1, GTF2H2C, PIKFYVE, PDGFA, ITGB1, BET1L, PAFAH2, NCOA2, MRPL15, PDGFC, COL1A2, GPD1L, DMBT1, CA2, PYGB, MRPL35, LAMB2, PIGF, ULK3, AQP1, ATP6V1E1, RASAL1, PTPRR, PIK3C3, RETSAT, GSTO2, HMOX1, IL1R1, NNT, MAPK10, OLR1, PPT2, ANGPTL4, PIK3AP1, PLA2G4C, GATM, AP3S2, JAK3, NDUFS6, CYP2U1, HAAO, EDNRB, MRPL12, CDK7, TRPM4, FTH1, DGKA, GNG11, GALNT7, SLC16A2, GPAT4, PMVK, GALNT14, DNASE2, PMAIP1, EXOC2, RPS13, ATP2B4, HSD17B4, ACTB, PSMB10, PTDSS1, ABCG2, PSMD7, ICMT, GYS1, ELOB, NDUFB5, WNT5B, ITGA6, RALA, MAPKAPK5, ABCC4, SUMF1, A4GALT, GNPTAB, SHMT1, RDH16, ATF2, ITGA4, SLC27A4, MYB, CLCA2, MRPS11, GALK1, FGFR3, SPR, DUSP5, PPAT, ACO2, MINPP1, NQO1, MMAB, RPS23, DDB2, LYPLA2, GALNT1, RRAS, RDH10, CERS5, MPST, RPS6KB2, RPIA, NDUFB11, PEX16, PFKL, MDH1, RPS6KA4, PTK2, AGPAT2, GBA1, AP1S1, IDO1, TNXB, RPL13, IDS, NR1H3, CBLB, LAP3, HSD11B2, EREG, CAMK2B, NFATC2, SETDB1, DUOXA2, GATB, WNT3, LAPTM4A, COL27A1, NSD2, ARRB1, CLTC, TFRC, HMOX2, GCLM, SLC12A2, DVL1, COL13A1, GADD45A, PSMC3, GALE, TAF13, KL, BAD, MTM1, EHMT1, RPS6KA2, TAF1L, DERA, IL2RB, RXRB, DGUOK, HSD3B7, ATP6V1E2, GNAQ, GPX1, KCNE3, PRKAA2, CTSW, PDE7B, RPL28, MRPS21, ATP6V0D1, PSMD11, CHST1, FZD10, ACSS1, TNF, IGFBP3, NAT1, PLA2G12A, SETDB2, CANT1, ELK1, APIP, CTNS, RPS14, BRAF, AFDN, RFNG, CHST11, MRPS10, SLC2A1, CYB5R3, CAB39L, LPCAT2, IMPA1, ARAF, MRPL4, SOCS2, G6PD, FECH, ATP5PD, CEPT1, QDPR, UQCRC1, KAT2A, PTK2B, CD38, ME1, TCF7L1, ADORA1, HSPA1A, PXMP2, SOD2, ATP5ME, ADCY9, ATP5F1E, RAB3A, ALPI, POLR3C, TP53, B3GNT4, TAF9, NRAS, INPP5D, SLC3A2, NADSYN1, WNT7B, FPGT, KSR1, PRKAA1, RPS12, ORAI1, PSMD8, ACSL4, CD68, DCTPP1, TST, PFKFB2, ITGA2B, B3GNT7, RALB, PIGB, AKT3, BDH1, EXT1, HAGHL, PLAAT3, GPD2, PLOD2, CHPF, PNPLA2, XYLT1, ACLY, PFKM, PIP4K2A, SLC27A1, NDUFB9, AMPD3, ABCD1, DGKG, CCND1, POLE3, FAR1, PDHA1, NDUFA3, INPP4B, B3GALNT1, CMAS, RRM1, SLC2A4, SLC36A1, CACNG8, RPS2, HYAL4, MRPL34, PC, SGPL1, STX1B, LAMA3, PDE6D, EOGT, CMPK1, ABCB1, ATP6V0C, ECH1, FKBP4, GNE, P2RX7, CDS2, B4GALT6, HADH, POLR2E, GCNT3, NDUFC1, PCYT1A, CACNA2D1, PDGFRB, CTSB, MBOAT1, ACSM3, PCCB, ENO2, NPL, NDUFS7, PRKAG1, POFUT2, SAT2, PPP2R2C, UPP1, DHFR, MAP4K3, MCCC2, P4HA2, STK4, MOCS1, ALDOA, MAN2B2, ADGRB1, PHKG2, SRD5A3, ACSBG2, NMNAT3, NTRK2, MAP3K1, RASSF1, STIM1, PNLIPRP3, CERS3, MVD, HYAL2, C1GALT1, RASGRP3, GAPDHS, GCNT1, PLD2, RPL37, MBOAT7, GGT7, ECHDC1, STAT5B, MAPK11, SLC27A2, ATP5PO, SRF, MARS2, SARDH, RAB5A, HEXD, COL12A1, SGPP2, PLA2G2A, GSS, MAOA, RASGRF1, PTGES, RSL24D1, STX10, LDHB, PSMD13, PIK3CA, SERPINE1, GTF2A2, NME3, B3GNT3, IFNGR1, TCIRG1, PLCG2, GHR, CYB5R2, SLC1A1, ADIPOR2, SRD5A1, PSMD2, DCXR, CTU2, RPL30, SLC5A5, EIF4EBP1, ACE2, PPP1R12A, AKR1D1, YWHAH, FGFR4, SLC27A6, ACADM, STIM2, FADS1, BNIP1, RPL8, COQ2, CCND3, HBEGF, GTF2H1, FAU, TIAM1, ENOPH1, RAC2, LPAR6, DDOST, HEXA, GNA15, PKN3, DPM2, ACSS3, GLA, ACACA, MRPL2, HK2, SYNJ2, ADCY7, ABCA2, OGDHL, TP53I3, RAB5B, POLD2, ATP6V0B, SLC19A1, MTHFR, HSD17B1, MRI1, UBA52, BPNT2, SDSL, ATP1A1, NUDT16, SDR16C5, BCL2L11, PRKACB, SAT1, CD36, OXTR, AHCY, GGCX, NDUFS1, ACSL5, MRPS6, IL7R, VDAC2, CLN5, MITF, STS, ANGPT4, CACNG4, CERS6, MAP3K7, SLC4A2, SPHK2, FZD7, RPS26, AASS, ELOVL1, RPS9, DUSP10, COL21A1, GFPT2, PNPLA6, PRKAG2, MRPL19, GTF2H2, ST6GALNAC6, BTD, RPL18A, RFK, NDUFA7, ESR1, NAGA, PSMB4, STAT1, POLD3, POLR2B, SULT1E1, OXSM, CSAD, SCLY, RASGRP1, SNAP29, PPCDC, ADPRM, IGF1R, B4GALT5, NDUFAB1, SERPINB5, HPRT1, TRAK2, GNB4, ABL2, WNT7A, PKN2, NPR1, PPP2R2A, B3GALT1, LDLR, BID, TTF2, NAGK, PYCR1, GNB2, GSTP1, SPP1, MAPKAPK3, LAMC1, ACSS2, AP1S2, ULK2, NFS1, CYP11A1, TKT, CPT1C, STK3, CCNB2, UGP2, EIF4E, ASPNAT, LPAR2, MRPL13, PFKFB4, UROD, HAGH, DUSP7, PRKCD, KMT5B, ALG12, FDPS, HDAC2, RRAGA, GTF2IRD1, ALDH1L2, SUCLA2, MCCC1, MTR, STK11, RPL35, GPLD1, ADPGK, SMOX, PPP2R5A, SLC25A4, TRMU, SHC1, SOAT1, ASGR1, GLUD1, STRADB, ATP6V0A4, YWHAB, AKR1B1, SORT1, GAMT, RPS6KA3, ENTPD8, PGS1, TBP, COL11A1, TKFC, GPT2, PPP3CA, CCNA1, ATP6V1B1, PIGG, POLR1B, TSC2, POLR2F, COL6A2, PSMD1, MRPS7, PPT1, GM2A, GMPS, MCAT, AOX1, RPS3, IDH3A, ECI2, ALDH5A1, CPT1A, SUV39H1, GMPR, MAN1A2, ITGA11, P4HA1, PTPN11, AP4B1, RENBP, ELAVL1, BEST2, IL4R, SLC5A1, EPHA2, CRKL, NTPCR, ECI1, TAF9B, ITGB4, ATP5MC1, LPIN2, YWHAG, MRPL10, ACOX2, GGT6, PDE2A, HSP90AB1, RPL10A, MCEE, SESN1, HDDC3, NOS1, GPAA1, MLST8, FOXO1, ECSIT, DDO, KCNN4, THBS3, COX5A, KIT, AMDHD1, SOCS1, ADRA1B, MTHFD2L, ELOVL6, EGLN1, POLG2, EPHX2, ETS2, IMPA2, PTPN1, PFKP, NSD1, AP3D1, MIF, PON3, TALDO1, GXYLT2, PRKAR2A, ARSA, GFPT1, TRPC1, ACHE, PSMD3, PMM1, ADRB2, HMGCL, COX8A, GGT5, GNAS, PSMC4, CTSA, ALDH18A1, TCF7, ALDH4A1, POLR2H, GNB5, DHRS3, JUN, ACP3, LAMP2, PHPT1, GALNT12, GCDH, SLC27A5, ATP6V0E2, PPP1R3C, IDH3B, TPCN2, DOT1L, EPHX1, GRHPR, MAP2K7, PLCB2, PDE1C, HMGCS1, PEX26, CYP1B1, MME, GNAI3, TXNDC12, INPP4A, HYI, RPS6KA1, TAF11, CST3, AKR1C3, GGA1, GCNT2, ULK1, HSD17B3, UMPS, PRDX1, PIGQ, DPP4, CHST3, FZD1, COQ3, ATP5F1B, RPE65, WNT11, GUCY1B1, ATP5F1A, LAMP3, ST3GAL2, RAB14, PAPSS1, OXCT1, AP1S3, PAK3, CEL, RPL9, PRUNE1, MRPL27, DECR2, NOTCH3, SIRT1, ESD, MED12, CFTR, PGLS, POLR2D, AOC2, TRPV6, SGMS2, KCNMB4, RHOQ, FZD5, RFT1, PLA2G7, RPL14, INPPL1, DUSP2, PNPLA4, EI24, TNC, GNA13, TAF6, KCNMA1, APOC3, GTSE1, SHISA5, MED24, FLAD1, F2R, TAB1, SMPD3, PEX5, ENTPD3, PGM1, COL4A1, FOXO4, MAP2K6, DGAT2, ABL1, HPSE, GALNT5, GOT1, ACOT7, PLCB1, CACNB3, PLCD3, PDXP, EGFR, HACD2, ITGA3, PKN1, GNG10, RPL23, SORBS1, COL3A1, SGK1, PRKAR1B, UQCRH, LEPR, ALDH1A1, HSPA5, HSD11B1, PLCB3, UCK2, WNT2B, FLOT2, CA5B, STX11, UGDH, TIMP1, GTF2H4, WNT9A, PDE3B, BCKDHB, POGLUT1, CDA, B4GALNT1, ATP5F1C, COX6B1, ACSL1, NCOR1, PAFAH1B1, AGA, PIP4K2C, ELOVL3, SCARB2, CALML3, NDUFA6, HOGA1, IMPDH2, GTF2F1, PPP1R3B, LIAS, PANK4, POLR3E, NRG1, NIT2, CACNA1B, HS3ST3A1, NME1, HSPB1, GXYLT1, ST3GAL1, UGT1A6, MAP3K4, CTSS, UGCG, EFNA1, CBL, ATP6V1H, RASA1, MCL1, IKBKB, PSAP, AP1B1, INPP5A, GLB1, EHHADH, MRPL32, PSMB3, LPIN3, TBK1, AK2, NDUFV3, FCSK, PDGFRA, ENPP2, ATF4, ST3GAL5, BPGM, FLNB, DHDH, RPL17, RAPGEF5, UPRT, ATP6V0A1, VEGFC, P2RX4, ALDH9A1, CHSY3, GLUD2, PPOX, PLA2G4E, TXNRD3, RPL27, COL4A6, RASA2, ATP6V1F, GALNT6, ATIC, LAMB3, SLC17A5, PDE4D, TAOK3, CMPK2, IRS1, STX2, RAB3D, RPSA2, SLC12A7, NDST1, ADH5, NGFR, RRAGB, TNNC2, MEF2A, RPS8, EEF2, MCOLN1, ALG11, ROCK2, SCD, CLTB, SULT2B1, AKR1C1, CA8, RRAGD, B4GALT7, CBLC, BCL2, ST6GAL1, ZMAT3, IFNAR2, NDUFB4, DGKQ, GCLC, RPL12, LIPE, COL5A2, RIMKLA, MGST2, GSTO1, AP1M2, FBP1, AKT1S1, ST3GAL4, PPP1CB, PAK4, NDUFA1, TYMS, CYP2R1, ALDH3A2, YKT6, ITGA2, TRIP10, CLTA, MRPL22, RRAGC, THBS2, ORAI2, RXRA, MAP2K2, CDIPT, NANS, NT5C, CERS4, POLR3D, GNAL, HRH1, TXNRD1, PAICS, IFNAR1, FZD6, SFN, SDHB, ETS1, RCAN2, LAMA1, GOT2, ADRA2C, BCAT1, MTFMT, MRPL33, IL6, C1GALT1C1, PEX19, PECR, NOTCH1, GNAO1, SCD5, AADAT, DUOX2, PGK1, EDN1, STEAP3, TLR4, MRPS5, PLOD1, MRPL9, KHK, CDKN1B, CREB1, BLVRB, CCNH, ACAA2, RPL37A, IL6R, DOLPP1, RPS27L, NLK, NDUFV1, METTL2B, LAMA4, RHOA, B3GALT4, POLE4, ACADS, SMPD1, LPCAT1, GRIN2D, EPRS1, AFMID, PIP5K1C, PSMB8, COL9A2, WNT4, GFUS, MKNK2, GNPDA1, NUDT12, FN1, NME2, FZD9, NCK2, PDE4B, BCAT2, WNT6, PIK3CD, BAX, ASS1, PRIM1, PSMC5, RPL36, ADO, AGPAT1, SLC19A2, CYP2S1, PIGZ, PAOX, SESN3, ALAS1, PEX6, FGF2, AK4, GMPPB, POLR1H, PRKAB2, FYN, B4GALT4, BDNF, PAPSS2, ODC1, INSR, PLA2G6, RPS6KB1, MET, STX4, PLPP3, EXTL3, PAK6, GTF2H3, PTGFR, ST6GALNAC1, ALOX15B, UQCRFS1, GSTK1, DHCR24, RPLP0, SLC4A5, THRB, VAV2, PON2, POLD4, PRKACA, FUT2, LEF1, CPT2, RIMS2, PSMF1, DHDDS, GNA11, DEGS1, NT5C3A, PNPO, COX5B, NDUFA10, PRPS2, RAP1A, MAPK13, DHRS9, RPL5, FGFR2, RPS21, FZD4, RPL7, CACNA1C, TXNRD2, RASSF5, PHGDH, PI4K2B, AMACR, COL6A3, CERK, MVK, NGF, MAP2K1, CYP1A1, TRIT1, STMN1, CTSH, DNMT1, SLC24A1, SLC16A10, PTGS1, UAP1, GLS, HYAL3, LAMTOR3, CYB5R1, RPL22L1, PSMB6, PLCE1, CA13, NT5E, CREB3L1, FOXO3, COX6B2, B3GALT6, LIPG, MPV17L2, MAPK1, MED13L, PPARG, RPS6KA6, RPN1, TAF1, KYNU, TAF10, RPL31, ATP5MC3, NME1-NME2, RYR1, ADRA1D, DBT, HSD17B8, NDUFB7, HSP90B1, RGL1, NDUFS5, PIP4K2B, ITGB7, PDIA4, PPM1D, MAN1A1, POLR1F, ME2, CSF1, NDUFS8, MTHFD2, GUCY2C, BDH2, PHKB, ACAT2, COL5A3, B4GALT2, TPP1, CTH, CRK, FZD8, RELA, NT5M, CNDP2, ST3GAL3, ITPR2, CAD, REV3L, ALPG, PRDX5, GALNT4, CD14, HTR2C, NEU3, RAB27B, STX8, CYP24A1, GPX7, MRPL21, RPL6, AKT2, ATP1B3, GGH, ATP1B1, PDGFB, FASN, MRPL16, COL5A1, EBP, RPS18, POLD1, SGSH, MGAT4A, ABCA1, MGAT5B, RPS6, ALDH7A1, ADRB1, PLD3, COX7A2, PDSS2, GYS2, NPR2, VDAC1, AGPAT3, PPIF, GPAM, PLA2G4A, ALG3, ARNT, NADK, NAPRT, CERS2, DGKI, CHSY1, FADS2, PPP2CA, PNPLA3, CHST14, TAF5, CYP27B1, CRTC2, PPP3CB, ATP5F1D, PSMA7, WNT3A, KCNJ11, HIBADH, MRPS2, ARRB2, AASDHPPT, ALG5, GCAT, OSMR, CAT, CH25H, PLPP1, KAT2B, GALNT13, NDUFA11, ANPEP, SORD, EIF4E2
Column: 41598_2017_19010_MOESM15_ESM.xlsx-ZsG_vs_LN1-Unnamed_234
Caption: and interactions with the extracellular matrix (ECM) than ZsG cells (Supplementary Tables 7A and **7B**)  Supplementary table 7B

Paper: PMC5792437 (part 34 of 66)
